Gene lists read by software from the paper's tables and supplementary files (Rummagene). Names were converted to human gene symbols, whatever the organism studied; row order is not kept.

Genes (6): ATP5PF F2 F3 F5 F7 F8
Column: plants-10-00852.nxml--Fractions
Caption: had effect against P. clavispora, as was the case of F6, with 11% inhibition (**Table 2**)  Percentage of mycelial growth inhibition of P. clavispora and C. gloeosporioides by fractions from the M5L extract of L. hirtaP. clavisporaF1F2F3F4F5F6F7F8F9F10Absolute control *Negative controlPositive control

Paper: PMC8145869
